Paper: PMC5730963
Source: Rummagene, which extracts columns of genes from supplementary tables. Genes are given as human symbols even where the study used another organism, and not in the table's order.

Column: CCR-13-301.nxml--Unnamed_1
Caption: **1**  A table summarizes the key genes involved in the CVDsACEPCSK9,SORT1, ABCG8, SH2B3, LDLRARID5B, IRX3, IRX5 variants, and rs1421085 SNPSCN5A variant (rs397514446)FCN1APOA1, APOA5, APOC3LIPAHLA-CPTGS1ABOCACNA2D2PDE5CBLN2 rs2217560HGC22, BAG3CDKN2A, CDKN2B
Genes (8): ACE, FCN1, PDE5A, PTGS1, HLA-C, CACNA2D2, ABO, LIPA
